Paper: PMC2909172
Gene lists read by software from the paper's tables and supplementary files (Rummagene). Names were converted to human gene symbols, whatever the organism studied; row order is not kept.

Column: 1471-2172-11-31.nxml--Hamster_Gene
Caption: probes used for all of the real time PCR assays are shown in Table **2**  Hamster primers and probes used for duplex real-time RT PCRγ-actinIL-10IL-4IFN-γIL-13IL-21TGF-β1CCL17CCL22CCR4FOXP3TNF-αIL-12p40
Genes (5): CCL17 CCL22 CCR4 FOXP3 IL13

Column: 1471-2172-11-31.nxml--Hamster_target_gene
Genes (7): CCL17 CCL22 CCR4 FOXP3 IL10 IL13 IL4
